Paper: PMC12342649
Source: Rummagene, which extracts columns of genes from supplementary tables. Genes are given as human symbols even where the study used another organism, and not in the table's order.

Column: v1.xml-Table_1-Target
Genes (7): THBS1, TLR4, TLR3, CSF1R, IDO1, CD40, CXCR4
